Gene lists read by software from the paper's tables and supplementary files (Rummagene). Names were converted to human gene symbols, whatever the organism studied; row order is not kept.

Genes (41): A2ML1, ABCA10, BARHL2, BTNL9, C4orf51, C5orf46, CA4, CAPN11, CCNE1, CENPW, COL20A1, CT45A10, DNAH9, DRAXIN, EXO1, GABRQ, HPSE2, LGALS12, MAOA, MEX3A, MYOM2, NLRP7, NME1, NME2, NNAT, NPBWR1, OTOG, PFKFB1, RAD21L1, RELN, RNASE10, SEMA6D, SLC4A4, SRD5A2, TBX10, TCF24, TICRR, TMSB15A, TTK, TUBB4A, ZAR1L
Column: peerj-08-8403-s002.xlsx-three_comparisons-Unnamed_0
Caption: Differentially expressed genes in three comparisonsThe overlapping genes in three independent DEGs identifications by Venn analysis  Click here for additional data file

Genes (141): A2ML1, ABCA10, ACSM1, ADGRG7, ADRB1, ALB, AMDHD1, APOA2, ARHGAP36, BARHL2, BTNL9, C4orf51, C5orf46, C6orf15, CA4, CALCA, CAPN11, CCNE1, CENPW, CHP2, CITED1, CLDN18, CNMD, COL20A1, CRLF1, CT45A10, CTSV, CYP2A7, CYP4F3, DEFB4A, DNAH9, DRAXIN, ECEL1, EPHX3, ESX1, EXO1, FAM9C, FBN3, FBXO39, FGF10, FXYD4, GABRQ, GABRR3, GBP1, GBP4, GFRA3, GJB6, GPR179, GRIA1, GRIK1, HAPLN3, HOXA11, HPSE2, IGLON5, IGSF23, KCNJ16, KLK10, KLK14, KRT20, KRT222, KRT36, KRT6A, KRT78, KRT83, KRTAP10-9, LCT, LGALS12, LGI1, LGR5, LHX3, LIPG, LRRTM2, LY6D, MAGEA9, MAOA, MC4R, MEX3A, MUC5AC, MYOM2, NLRP11, NLRP7, NME1, NME1-NME2, NME2, NNAT, NPBWR1, ONECUT3, OTOG, OTOP1, PFKFB1, PI15, PIWIL2, PLSCR5, PNPLA5, POU3F4, PRKCG, PSMA8, PZP, QRICH2, RAD21L1, RAX, RELN, RGS5, RGSL1, RNASE10, RTL1, RTP3, RYR2, S100A2, SEMA6D, SERPINB2, SLC12A3, SLC22A10, SLC4A4, SNPH, SPACDR, SPIN2A, SPSB4, SRD5A2, SUSD2, SYNPO2L, TAT, TBX10, TCF24, TCN1, TFF2, TICRR, TMEM207, TMEM74B, TMSB15A, TMT1B, TOB1, TTC34, TTK, TTR, TUBB4A, UCP1, USH1C, VWA5B1, ZAR1L, ZNF385D
Column: peerj-08-8403-s002.xlsx-MUT_VS_WT_AND_MUT_VS_control-genes
Caption: Differentially expressed genes in three comparisonsThe overlapping genes in three independent DEGs identifications by Venn analysis  Click here for additional data file

Paper: PMC6979404
